Paper: PMC8684738
Gene lists read by software from the paper's tables and supplementary files (Rummagene). Names were converted to human gene symbols, whatever the organism studied; row order is not kept.

Column: mbc-32-1724-s003.xlsx-SuppTable1_BioID2-Gene_names
Caption: Click here for additional data file
Genes (110): RPL8, PLEKHA5, EDIL3, FABP5, KIAA1217, TTN, NUMB, GOLGA3, RIOX1, EPB41L2, UACA, CCT4, SH3PXD2B, RPL38, MSN, ARL6IP4, FGD5, PC, NHSL2, GOLGA4, CGN, CDH5, MRPL24, PEAK1, MRPL2, TRIP6, MCCC1, CKAP4, HSPB1, TANC1, PHACTR4, MCCC2, HSPA9, ESAM, AGFG1, ACACA, DNAJC9, EEA1, UTRN, ARHGAP23, SHANK3, LPP, BRK1, PCCA, CHTOP, ZC3HAV1, EPB41L3, ZDHHC5, SNAP23, PKP1, MAP4K4, JCAD, ABI1, PARD3, SEC23A, SRSF3, PAK4, CTNNA1, RAI14, AARSD1, MRPL38, LUC7L2, SNX3, CTNND1, TAGLN2, GADD45GIP1, RAB11FIP5, RBM3, CCDC88C, SURF6, JUP, EPB41, TMEM263, YWHAE, PPP1R13L, LIMD1, ARHGAP21, SNX9, PPP2R3A, ARGLU1, PHLDB1, CTNNB1, RPL29, SCRIB, FUS, VCL, RPL12, RPL11, SNTB2, ASAP1, MAP2K2, AHNAK, AFDN, CYFIP1, NHSL1, MRPL30, PCMT1, MRPS18A, TRIOBP, VPS51, ERBIN, CTDSPL2, FAU, NIBAN2, HSPD1, DOCK9, CCDC85C, MAGED2, PCCB, SEMA6B

Column: mbc-32-1724-s003.xlsx-SuppTable2_TotalProteome_60m-Gene_names
Caption: Click here for additional data file
Genes (2041): LDHA, RPS21, UCK2, TRAP1, NANS, RALB, SOD1, TFG, CCDC12, KPNA6, HDAC7, RPL35A, HCLS1, DDX23, SRSF10, CARD8, TIMM13, PSMF1, CRYZ, LEMD3, COLGALT1, DDX27, MRPL43, RBM14, SH3BGRL, GLIPR2, PMVK, MRTO4, DUSP3, U2SURP, TIGAR, MYO1E, DDX3Y, PDXK, FN1, THRAP3, HOMER3, EWSR1, GPS1, HSBP1, MRPS12, RPS13, NRAS, CRIP2, DDX42, CLTB, HMGN4, NDUFA5, HNRNPL, HMGCS1, GNPDA1, ATP5PF, SRP19, SON, SPART, PFAS, RAB5C, ENDOD1, MRPL4, ZNF326, ME1, MDH2, THOP1, CAPZA2, TRMT112, PNP, RAC2, SET, PFDN4, S100A6, NDUFB9, COL4A2, NDUFS1, H1-1, FARSB, PTX3, PSMA4, CCT7, EIF4EBP1, PFN2, SRSF6, CSE1L, RPS4Y1, MAPK1, GIGYF2, SSRP1, TARDBP, PIN1, BLVRB, EEF1G, TMEM109, HSPA5, TMEM43, LSM4, PTMS, ACIN1, EEF1D, CAT, ALDH2, SH3GLB1, NDUFA12, API5, EIF1AX, HDGFL2, HNRNPAB, MTPN, BUD31, SEC23IP, RPL22, DNAJC9, GFUS, NECTIN2, GFM1, SRP54, SMC1A, TBCA, COPB1, MATR3, MAGT1, FTSJ3, EXOSC8, NT5E, NDUFB4, GGH, ALDH1A1, EIF2S1, CIAPIN1, HNRNPA2B1, SLC3A2, ZNF207, ACO1, PHGDH, RPL27, CBR1, SPTLC2, VDAC2, RABEP2, ACTR3, CYB5R3, RPL36AL, GNB2, RPS23, RAD23B, MRPS35, DNMT1, TMSB4X, ATP5PD, IARS1, RPS14, PPIA, TSLIG3B, PDIA6, CCT5, MFAP1, TMOD3, ANP32E, SNCA, TMEM214, GPD2, NUDCD2, OPTN, HDGF, MRPL27, TJP1, ENSA, ADK, TECR, CYCS, YLPM1, HDDC3, DYNC1I2, ISY1, LUC7L3, PRCP, RPL11, TPI1, EIF2AK2, TOP1, TCERG1, KPNA4, STIP1, PGP, GTF2F1, ATP5F1A, AAK1, YWHAB, SSBP1, C11orf98, POLR2C, MYO9B, UBA1, PTPRB, CPOX, H4C1, RPL27A, FUBP1, DDAH2, ROCK2, MCAM, PRKAR2A, VPS4A, ERAL1, CHRAC1, DNASE2, RPS20, EFEMP1, GIMAP8, LTA4H, TOMM70, MYO1D, SDF2, ACAT1, HSPA9, EIF4A1, PRPF6, PCBP2, NUP50, COPA, SMG1, BID, CPNE3, BCAP31, TP53I3, VRK2, PAPSS2, MTREX, RANGAP1, CDC37, PSME2, RAP1B, SARS2, RAB6A, DLST, SCP2, PSMD4, FAM107B, CDH2, FBL, CTTNBP2NL, MYEF2, GOT1, TIMM44, RPL35, RAB5B, NUDT21, CD2AP, APMAP, FERMT2, PRRC2A, RRP1B, SFXN1, PEF1, PCYT1A, PALLD, ADSL, MACROH2A1, HMOX2, MIF, RPLP1, STOML2, ABCF1, PPID, GET3, SEC31A, SEC61B, TUBB, COPS8, INF2, PTGES2, ITGA3, DDX17, NPC2, PGRMC2, STRN, IDH1, SUPT16H, KGD4, PRPSAP2, COX4I1, HAGH, PARK7, DKC1, CLPX, PDLIM4, PHB1, H1-4, RAB14, NCAPH, LYRM7, SAP18, CCDC50, ERP29, TIMM10, FKBP10, CDH13, CNPY2, NAMPT, TRIM28, RBM22, SNRNP70, HSPE1, PSMC4, CBX5, H3C1, PCBP1, ATP5F1C, SAE1, NDUFB1, PLOD2, MARCKS, HDAC1, USP10, ICAM1, CCDC86, PALM2AKAP2, SYAP1, RPS27, VPS35, LAMTOR4, PPIE, ACADVL, APRT, NES, ACTG1, ILK, PSAT1, TPP2, MRPL12, TXNRD1, PIP4K2A, MRPS22, SMARCC2, RAB2A, AKR1B1, PITPNA, MTHFD2, TPRKB, NOP58, CZIB, YWHAG, P4HA1, NPEPPS, COMMD8, DNAJC3, UQCRC2, ICAM2, MRPS18C, STK24, DDX39A, FAM114A2, PPP4R2, EEF1B2, PRDX4, HNRNPDL, PRKAA1, MRPS2, CBL, PSME3, RPSA, PDP1, EXOSC2, KPNA2, EZR, PRPF19, PTPN12, RPF2, MIX23, ATG3, PPP1R7, MAVS, ABRACL, CTSD, DDAH1, ARFGAP2, G3BP1, SAFB2, PSMD11, NDUFA2, SUMF2, MRPL28, PCYT2, SEC62, VAPA, LIMD2, LPP, EMC2, TRIR, WDR43, CLIP1, PSMC2, TCEA1, BZW1, FAM120A, THBS1, ALDH18A1, TBC1D22A, RPE, BAX, IPO9, FTH1, IPO7, HADHB, HNRNPC, TIMM9, SNX12, PLPBP, NMT1, ILF3, GALNT2, NUDT2, FASN, TXLNA, ACOT9, BSG, XRCC6, UROD, NUCB1, DCXR, BASP1, POLDIP3, YTHDC1, GALK1, UTRN, YWHAZ, ADI1, MCTS1, AURKAIP1, TXNDC17, MCM5, MYH10, DDX46, UGGT1, PKN1, NHERF2, C12orf57, ERG, APP, YBX3, ECE1, ESAM, CPPED1, GNAI2, PSAP, ENAH, EIF5, RBM42, TXN2, AP3S1, RPL13, SNX1, GAR1, PODXL, VAPB, COPG1, PTRH2, MAPRE1, CASP4, GORASP2, NOMO1, UPF1, ACLY, NDUFA8, OLA1, TIA1, DUSP23, HSPG2, CBX1, PMPCA, AGPS, MRPS27, DRAP1, IST1, MANF, NOL6, SNRPB2, HNRNPM, RPL4, PSMB5, MESD, SCARB2, PDCD11, NSA2, GGT5, SNX2, METAP1, H1-2, FKBP4, IGF2BP3, GJA1, PNPO, NONO, SNRPE, TFRC, STAT3, IQGAP1, AIMP2, OAT, AFG3L2, TIMM8A, SCCPDH, FLOT2, NDRG4, CTNNA1, STT3B, COPS2, ARHGAP18, PLXND1, SART3, CD44, SNX6, ALDOC, GNL1, PSMD3, RTCA, DAG1, UFC1, NHERF1, EXOC7, KRT18, BRK1, DHX36, SEC13, CSTF2, PGD, SRPK1, VCP, PSMD10, CFL2, MRPL39, NAP1L1, EMC7, FKBP11, DLAT, PSMD6, NOLC1, NUP62, SF3B2, RHOG, OCIAD2, SRPRA, SDHB, PSMA7, ACTN1, RSL1D1, S100A11, LSM2, PQBP1, RAD50, PDLIM7, TPM1, SNAP23, S100A10, SUPT5H, AGFG1, GNPNAT1, ABI3, APEH, RPL29, NOP14, ACADM, TGM2, RRS1, PLOD3, PRXL2A, ANXA7, STX4, NDUFS3, GDI1, UBTF, B2M, CYC1, ATP6V1A, DNAJA1, PRPF8, SSR4, NUDC, PRPF4, ADRM1, ACAA1, USO1, TACO1, DR1, PRMT5, MTHFD1, OSBP, MYOF, NOB1, PAK2, LMNA, ARHGDIA, VAMP8, GLG1, PCNA, RPIA, RCC2, RPS25, ARCN1, RPL22L1, TOM1, GALE, IGF2BP1, NHLRC2, SNAP29, ARPC3, LRPAP1, CANX, ANXA3, MCRIP1, IARS2, PBDC1, OXSR1, HINT1, U2AF1, GATAD2A, OSTF1, FADS2, SUCLG2, VPS29, PML, VAMP3, SNX3, STIM1, ESYT2, HIP1R, TES, SPARC, PXDN, ZPR1, COL4A1, RCN2, EPRS1, NUP107, ATOX1, CLPTM1, SEC24C, ABI1, IMMT, COPS7A, IMPDH2, CAND1, HSPA8, ACTR10, NRP2, SCFD1, ADGRL4, NME1, COMT, CRELD2, CUL2, PYGB, UBE2I, MYDGF, PPA2, ARHGEF7, PACSIN2, ZYX, CLINT1, FH, TLN1, C11orf68, NCOA5, TALDO1, PFKL, SEC16A, POGLUT3, COPS4, CSRP1, HEBP1, TTC9C, DYNC1H1, PLCB3, HACL2, MPST, OPA1, SLC25A5, NNT, SERPINB8, RPS24, PEPD, NAP1L4, NEMF, AP2B1, UQCRQ, MAP1B, BZW2, TRNT1, GOLGA2, ITGA2, MRPS7, HMGA2, MBD3, USP5, GSTK1, CTNND1, NARS1, PDIA3, MVP, RPS27A, PDIA4, STMN1, PABPN1, PPIB, ERLIN1, FDXR, HSPE1-MOB4, ITGA6, MYH9, TYMS, RPS15A, IDE, ACOT13, H2AC21, VDAC3, TUBB2A, GPX4, PDCD5, PSMB1, GTF2F2, MMRN1, PRDX1, SRP14, TAF15, CTTN, DCTN4, UPF2, WARS1, HMGB3, PDCD6IP, TBL2, NOVA2, NUCKS1, AP3B1, MBD2, MRPL47, BPGM, BANF1, EMC10, CCDC6, SRSF5, UBE2M, TIMM50, CBX3, CKS2, PSMD13, CDH5, SERPINE1, DDX3X, PPME1, NRCAM, ATIC, GFPT1, BCAP29, SRSF11, RPL24, GMPS, SRRT, GRSF1, NUDT9, GNL3, CHCHD3, BCLAF1, GOT2, SERPINB9, CCN2, DHFR, CTSC, SORD, EIF4A3, TOMM34, HNRNPK, CALD1, LYPLA2, ATP2A2, ENO2, SMAD1, NQO1, PHB2, SNAPIN, ARL3, CAST, MAN2B1, RBBP4, EIF2B2, RBMS1, PDXDC1, SF3A3, EBNA1BP2, NDUFB7, SPAG7, DNM1L, BCAR1, ELOB, PYM1, CHMP4B, MRPS16, RRP12, WFS1, PLBD2, JPT1, RPS27L, ARFGAP1, MRPS28, STX7, UCHL1, LUC7L, UMPS, NIT2, LASP1, SRP72, CALR, PRSS23, FAM3C, ATP5F1D, MVD, MAP4K4, DLD, ARPC5, ARIH1, PFDN2, HEBP2, GLS, PECAM1, ELMO1, PICALM, MAP1S, GBA1, CARHSP1, CCDC43, PRDX6, PPIH, DNAJB4, VPS4B, GPI, BLMH, USP14, MRPL51, DIAPH1, STOM, ERH, CAD, BMX, CLU, DNAJA3, USP16, SEC11A, TUBB8, CASP3, PCMT1, TRA2B, FKBP3, MYO5A, SNX5, SNRPD1, NOL7, PNN, PPM1G, PSMD7, NDUFS5, RNF40, ADH5, CNOT12, HSPA4, PLEC, RANBP2, HECTD3, RRM1, EEF2, NFKB1, DSTN, NSF, EHD4, CLPB, EHD1, COPS5, RPS12, ASPH, H1-3, SNCG, PFDN6, CLNS1A, IL6ST, NCLN, PBK, MAP2K2, RTRAF, MAP2K1, SYNPO, RAB11FIP5, UQCRB, POLE3, PIR, QDPR, PPP1R18, ALYREF, RPS18, PSMB4, PON2, SHMT2, FDPS, STT3A, ARHGEF1, CARM1, RBM12, SMS, MRPL45, PAFAH1B3, DNPH1, EIF3K, CPSF6, TRIOBP, RCC1, DDX47, HNRNPH1, WDR5, CHD4, PPT1, CCT4, TOMM6, VARS1, TKT, ANXA1, FBN1, TPM4, LSM3, DIS3, FKBP5, MRPL50, ADPRS, PDHB, SUCLG1, YIF1B, GNG5, AKAP8, CDV3, RPL7, RPL3, BRIX1, CD99, PDLIM5, UBE2V2, G6PD, RPS9, NUP93, GRHPR, NIFK, ATXN2L, IGF2BP2, IGBP1, CCAR1, RACK1, AAMDC, ATXN2, VAT1, ANXA5, EIF3A, TSR1, DDX18, PAPSS1, RBM10, UBQLN1, FLII, IDH3A, UBE2N, CLUH, PFKM, ILF2, RPS6, HNRNPU, MYBBP1A, EIF5B, TIAL1, ENG, H3-7, CMAS, REEP5, EIF3F, EIF3L, BICD2, FAHD1, SQOR, ENO1, IFI16, RPL23A, PSMA1, DERA, GNG11, DCTN3, RAE1, LRPPRC, TSG101, RPA2, ETFB, ARID1A, AGK, TST, ATP1A1, SDHA, CBFB, SNU13, WDFY1, MRPS23, COPZ1, DYNLRB1, POLR2A, SMU1, RPS4X, ANP32A, LLPH, CSNK2A2, DDX24, MACF1, DYNLL1, GRN, LGALS1, HP1BP3, ATP6V1D, UBE2O, HSP90AB1, EXOSC6, NAA10, AK2, NOC3L, IRGQ, RRP1, FKBP7, RPS3A, EIF3I, AHNAK2, PRDX5, NDUFS8, SUPT4H1, MVK, PPP1R13L, TOMM40, CD93, CKAP4, PPP4R1, BAG5, NOP10, MMRN2, CBR3, EIF2S2, MRPS11, IGFBP4, PSMB3, PES1, GOLGA3, SETD3, METAP2, SRSF1, RTCB, SP100, GNS, MLKL, FTL, MRPL48, DHX30, MRPL15, YTHDF2, PITPNB, FUS, SLTM, PLRG1, PPIL3, ANGPT2, CDC73, PRXL2B, BTF3, MARCKSL1, ESD, RPL5, FAM50A, PTPRK, RAB1A, KHSRP, UQCRC1, FXR2, PGM2, CLIC4, SF3A1, C1QBP, RAI14, UBE2L3, RPL10A, CFL1, ATP1B3, MXRA7, XPNPEP1, RPL14, TMX3, ATP6V1H, COX5A, PPM1F, HDLBP, GSTP1, CD59, NOSIP, NUBP1, PTMA, COX7C, PDLIM1, HS1BP3, ACO2, SEC61G, PTRHD1, BYSL, CNN2, ELOC, RUVBL2, TUBB3, CSTB, PKM, EIF4H, LAMB1, NUDCD1, SND1, SEC23A, RPN1, KLC1, KPNB1, SH3GLB2, LSM5, UFD1, HEXIM1, KIF2A, GLB1, HSP90AA1, MRPL17, H1-10, SDF4, GLO1, RPA1, PTBP1, TACC1, GUK1, LTBP1, HSP90B1, EMD, LAMTOR5, CARS1, SWAP70, UBA6, SYTL4, EIF3C, RPL38, ALDH7A1, PRPF31, SFPQ, SUGT1, COPB2, AK3, CYB5R1, ATAD3A, PRPS1, NPM1, CRTAP, SMIM20, DDX6, STXBP1, PSMD1, RECQL, SRSF9, MYL6, EIF3E, HADHA, NSFL1C, DNTTIP2, ARPC2, GATAD2B, RPL18A, NUMA1, NSUN2, WDR1, USP7, LXN, NOP2, EIF4B, COX5B, PRKAR2B, CPD, EIF6, BLVRA, SNW1, PPP1CB, TUFM, IDH2, LSM8, AK1, PRPF3, CCT6A, BOP1, EIF3H, DEK, COA3, BIN1, RPL12, SLIRP, AP2A1, PTPN23, TPR, RPS28, YWHAE, AARS1, SPCS2, GTF2I, NAGK, RPS19BP1, UGP2, TBCE, DUT, PUF60, ABCF2, SAFB, DDX5, MT-ATP8, TINAGL1, TXNDC5, CHMP3, MTCL2, TMEM263, SORBS3, YARS2, HMGB2, GSR, MAT2B, LAP3, CLIC1, ITGA5, SF3B5, EIF3G, TUBA1C, ARL6IP5, WBP11, RPL8, SCYL1, SF3B1, GNB1, QKI, ARHGAP17, RNF181, PPFIBP1, SNRPA, CCAR2, CAPG, CHP1, TRIM25, LNPEP, HYOU1, OGA, GMPPB, FARSA, PRRC1, ENOPH1, ANP32B, NCSTN, FGD5, H1-5, PPIF, RPAP3, CNP, BTF3L4, CHMP7, BPNT1, MAGED2, ARPC1A, STAT1, HLA-B, RALY, CD9, EPB41L3, ECI2, RPL19, SUN2, CLTC, HARS1, GANAB, SNRPF, COL8A1, PPP1R14B, CLTA, WWTR1, SNRPD3, MYCBP, VASP, SNRPC, PSMA5, COPE, GBP1, RPL7L1, PGRMC1, UBAP2, HEXB, KIF2C, YBX1, DCTD, HGH1, TSLIG3A, RPLP2, PSMC1, TTN, DPY30, PDAP1, G3BP2, IGFBP7, TARS1, PSMD12, TRAM1, GCN1, NAA15, PSPC1, MPRIP, KIF4A, DARS1, SRP9, ITGAV, NAPG, LONP1, HMGN2, CAPN1, TUBA1B, TPM3, GTPBP4, CSK, RCN1, GBE1, MAPK3, CST3, CCT3, RBMX, CD109, HNRNPF, ZFR, GAPDH, NNMT, SRSF2, TNPO1, AIFM1, RPS8, DCTN2, MMAB, DAZAP1, LMNB1, RBM8A, ANXA6, NTPCR, LARS1, CAV1, PGAM1, NAA50, ARGLU1, RAB5A, KTN1, ANXA4, SERBP1, MYH14, DPP3, ATP5IF1, PSMB2, OXCT1, PFKP, TCP1, OCIAD1, YME1L1, SLC25A24, MRPS34, MRPS9, MCM4, THYN1, ZC3HAV1L, LARP1, SRI, EIF2B3, CALU, FXR1, CHMP4A, TUBB6, UBXN4, SMARCE1, RNH1, CKS1B, RPS15, RPN2, IK, NUCLEOLIN, PSMD5, STAU1, RPL15, VCL, MTHFD1L, EFTUD2, HNRNPUL1, YARS1, STAB1, HUWE1, ACOT7, SH3PXD2B, DTD1, CNDP2, PHPT1, CTNNB1, RPL26L1, CLEC14A, ALDOA, PARP1, OTUB1, PYCR1, COX6A1, YWHAQ, NAXE, TXNL1, CPT1A, SLC35A4, CTNNBL1, KPNA3, MRPL40, AP1B1, DNPEP, REXO2, FSTL1, YAP1, ATL3, SUB1, DBN1, LIMA1, RBM25, COL5A1, CALCRL, RPS11, RPL32, CDC5L, LMAN1, MRPL53, EDF1, TRIP10, ADAM9, NACA, STRAP, ZC3H14, PROCR, CCS, WASF2, HNRNPD, NASP, EIF4G1, SLK, TCOF1, MRPS18A, SPTLC1, NDUFV1, LETM1, GSTO1, C19orf53, SLC25A3, CKAP5, AHSA1, ATP6V1G1, RNPS1, PIK3C2A, SDCBP, HCFC1, NUP153, TMED9, YWHAH, MAT2A, ETF1, PPP1CA, SPTAN1, NUFIP2, CAMK2D, NIBAN2, ITGB1, DDOST, SGSH, SRSF3, DNM2, PRKAR1A, DBNL, CHMP5, DIABLO, PGAM5, PRDX3, EIF4E, RPL34, DYNC1LI2, CS, ECHS1, GCLM, SEC22B, TSFM, THUMPD1, TAX1BP3, PALMD, NHP2, CRK, MRPL41, FAM162A, NDUFS2, RPS19, DPYSL3, PSMD14, GLRX3, PPP2R1A, DNAJC10, SOD2, MTAP, EIF3B, RHOA, LGALS3, PTBP3, TMA7, CAPZA1, SRP68, CTSB, PFDN1, MYO6, ARPP19, TP53BP1, H2AC6, LSM1, ZNF185, ARFGAP3, FAHD2A, SH3BGRL3, MRPL14, RBX1, MRPL1, DDB1, TOMM5, RPL31, SH3GL1, ETFA, CTBP2, ACSL4, SART1, CAVIN2, MMP1, SBDS, ATP5PB, PSMC5, TBL3, CUTA, ADD1, SAP30BP, NUDT5, MRPL22, HAT1, RBM3, EHD2, EXOSC1, TMED10, RBMS2, ZC3HAV1, PSMB6, PLCG1, ACAD9, CCT8, MYG1, BAG3, OGDH, DRG1, ERLIN2, LRRC59, CHMP1B, VIM, PDIA5, SYNCRIP, PEX19, RPS29, NECAP2, KIF5B, HHIP, CTSL, RAB10, CAPZB, MRE11, TFAM, HMGCL, IKBKG, PUM3, ARPC1B, MNAT1, CAVIN1, RAN, EEA1, EIF3D, PVR, CNBP, HSPB1, ARHGDIB, CTPS1, P3H3, UBA3, CNPY3, LAMP1, NUP214, CEP170, KCTD12, IDI1, XRN2, PRPSAP1, PGK1, HYPK, DFFA, RAB8A, HNRNPH2, PTRH1, SDF2L1, RUVBL1, PSMD2, ACTN4, PAICS, MCM2, NDUFA7, NUTF2, TTC1, STUB1, RAVER1, TPM2, JUP, GINS4, MRPL24, TXN, SMC3, SRRM2, SARNP, UGDH, SLC25A11, ACP1, PSMA3, PSIP1, BUB3, RBM4, MCM7, UAP1L1, PRPF40A, COX6C, NAGA, PFDN5, HNRNPA0, RPL28, SEPHS1, PEA15, ADSS2, HNRNPR, FBLIM1, DCTPP1, FHL2, RPL23, TPT1, SFXN3, HIBCH, RCN3, RELA, ATP5F1B, FKBP8, PSMC6, POLR2B, LSM12, GATD3, LMNB2, DAB2, PFN1, EIF3J, GSN, TMPO, ARPC5L, MRPS18B, CCN1, PTGR1, ITPA, NUP35, TOR1AIP1, RAB7A, SF3A2, SMARCA5, RFC4, PAWR, LOXL2, LUZP1, VTA1, ANXA11, CYB5B, MAP4, SRPRB, MRPL44, BLOC1S2, KARS1, RPL37, DNMBP, AIMP1, DNAAF5, PPP1R12A, APOL2, CSDE1, NDUFA6, ZC3H15, GIMAP4, MDH1, GOSR2, HSPD1, SPATS2, GRB2, CHMP1A, HPRT1, GPX8, FABP5, CORO1C, CHCHD1, GNG12, PEBP1, DCTN5, TRIM22, PABPC4, AKAP12, ZRANB2, TXNDC12, MRPS10, DNAJB11, CAPNS1, CPNE1, RUFY1, CAP1, ELAVL1, UBA5, IKBIP, PSME1, TUBB4B, ATP6V1B2, BCAT1, TWF2, PA2G4, ACAA2, DDX21, CIRBP, GART, NDUFAF2, ADAR, SMC4, DECR2, DTYMK, UTP20, RASIP1, PLOD1, KHDRBS1, AHCY, PGM3, PPP2R2A, NCEH1, MRPL34, FSCN1, DHX15, DNAJA2, PPP5C, LAMP2, PSMC3, MYO1C, CACYBP, MRPL46, SNTB2, MTA2, CFDP1, HSPA2, DDRGK1, MRPS31, PSMA6, COX6B1, SNX9, DDX39B, NPLOC4, FLOT1, PMM2, HSD17B10, SERPINB6, ATP5PO, SF3B3, LACTB, MRPS6, CMPK1, CCDC124, AKR1A1, CNRIP1, RBM17, CAPN2, SSB, MLEC, NRBP1, RHOB, RPL6, ATP6V1F, TRA2A, HMGA1, FAU, FLNA, PITRM1, ASPSCR1, STXBP2, RPS2, PSMB7, ERP44, MRPL9, S100A16, PAIP1, FAM114A1, HTRA2, SNRPA1, LSM6, MAP7D1, TOMM22, UCHL5, EXOSC10, MMP14, DPYSL2, COMMD2, UQCRH, CDC42, RDH11, CCDC47, NUP54, TJP2, PNPT1, DHX9, PRDX2, S100A13, RALA, FHOD1, VDAC1, HADH, HSPH1, SUPT6H, SRRM1, RMDN1, ACAT2, MRPL55, LAMTOR1, TRIP6, FKBP14, ATP5MG, DDX19A, U2AF2, PYCR2, SF1, LSM7, DNAJB1, FKBP2, DBI, CCT2, GPX1, RPL10, HTATIP2, RPL18, RANBP1, GCLC, MRPL2, BCAS2, POFUT1, RO60, ECH1, NOP56, NDUFB10, SKP1, PUM1, APEX1, PRKCSH, AIP, PTPN1, AFDN, RPL36, AHNAK, CTSZ, HMOX1, CDC42BPB, RPS5, RARS1, AKR7A2, PSMA2, GLOD4, ATP5ME, RPS17, PNO1, RHOC, PAFAH1B1, FLNC, HTRA1, TMX2, GBP2, GMPR, PRKRA, UFL1, P4HB, GDI2, RAB3GAP1, LAMA4, TIMCC, CTBP1, CAPRIN1, VWF, PTPN11, COX7A2, PPP2CB, ENY2, IMPA1, DECR1, HNRNPH3, SMCHD1, SVIL, NDUFA10, RRBP1, RPL21, DNAJC8, AP2M1, SULT1B1, DHRS4, MCM3, PLIN3, DDX1, PCNP, SRSF7, NDUFV2, UBA2, SQSTM1, UBXN1, CAVIN3, TXNDC9, ARHGAP29, MYL9, TPD52L2, CCDC93, HNRNPA3, SMC2, PPA1, NAV1, DPP7, UAP1, SPTBN1, GSS, HSD17B4, FEN1, MTDH, CSNK2B, PTGES3, CHORDC1, EPB41L2, RPL30, NUP98, CORO1B, HOOK3, MRPS33, HINT2, MFGE8, CHTOP, CCDC22, P3H1, ACTR2, LRRC47, SHC1, HK1, BGN, HLA-A, SLAIN2, CLPP, LDHB, RPS3, NDUFB3, MSN, RPL7A, FLNB, RBBP7, BABAM1, FABP4, ACTR1A, ARFIP1, TAGLN2, UFM1, RBM39, MOGS, SERPINH1, PGLS, UCHL3, SGTA, VBP1, EXOC4, EFHD2, DYNC1LI1, FUBP3, H1-0, IPO5, EMC1, H2BC21, LSG1, RPL26, ANPEP, UBAP2L, CHMP6, SNRNP200, XRCC5, PRRC2C, CPSF7, MAPRE2, LTBP2, ESYT1, TIMM8B, RPS7, MCM6, NRP1, SCRN1, LAMC1, RTN4, ALCAM, RPL37A, PAFAH1B2, PRKDC, ATP6V1E1, EIF2A, PXN, RDX, SNRPD2, ADPGK, TWF1, FKBP9, TBCB, HSPA14, PCBD1, COL18A1, PLS3, RPL9, TPP1, ABCE1, PPP1R8, GRPEL1, MEMO1, MRPL11, ATP5MF, EEFSEC, NELFE, CNN3, ARRB1, ALDH1B1, CUL4B, PSMD9, LSS, HGS

Column: mbc-32-1724-s003.xlsx-SuppTable3_pproteomics-sig_30m-Gene_names
Caption: Click here for additional data file
Genes (254): ZBED6, SUDS3, EIF4G1, ARHGEF2, MDC1, GIT1, SEC16A, SUPT16H, LARP1, BAZ1A, TRIM47, CALD1, FCHSD2, NELFA, MAP4, SRRM1, RPS6KB1, PRPF38B, AKAP13, EPS15L1, PABIR1, HSPB1, DPYSL2, KLC4, ARHGAP12, ANKRD11, CLASP2, ZNF609, CDC42EP1, DDX54, TBC1D9B, NPM1, TJP1, MAGED2, UBE4B, REPS1, HUWE1, FOXK1, FAM110D, RBM12B, RUBCN, CLASRP, PPP1R18, VAMP8, SRSF11, ATF2, ABCF1, UBXN7, STK10, RPRD2, KANK3, POGZ, PLEC, DCP1B, CAVIN2, DOCK7, AHCTF1, NAB2, MAPKBP1, WIPI2, AHNAK, PIP5K1C, ATXN2L, PHLDA2, SRRM2, MAP1S, RRP8, PHLDB1, RFC1, NUP214, ZC3HC1, TRIM28, RNF20, NUCLEOLIN, SLK, CPSF7, NELFE, PTPN1, PSMD4, SAFB, MTA1, MAP1B, TRIP12, AKAP11, GABPA, RHBDF1, RBM39, SMC4, EEF2K, CAVIN1, RBM7, PSIP1, ZFP36L1, ESYT2, ZMYM4, MYCT1, SF3B1, PRKACA, TNS3, SYNJ2, LARP7, PPP1R12C, TP53BP1, MPDZ, PHIP, GATAD2B, PPP1R12A, BAZ1B, RAI14, NCOA3, ACACA, MORC2, ARAP3, WDCP, TGOLN2, FGD6, STX17, STIM2, GTPBP1, ABI3, FAM120A, RPS6, FCHO2, SCYL2, MAP2, ESAM, NHSL1, MGA, OFD1, KANK1, ZMYND8, SYNRG, MLIP, ULK1, MICALL2, HCLS1, MAST2, XPC, SVIL, DNTTIP2, FAM171A1, RBM34, LUZP1, NAV1, CSNK2B, ABLIM1, KPNA4, PRKD1, MAST4, EPN1, AFDN, ZMYM2, MEX3C, DCP1A, PNN, SRRT, ABLIM3, PDS5B, NDRG1, ZNF592, CDC42EP3, SHROOM1, ABI1, CEP68, SRGAP1, ZFYVE26, RAPGEF1, PHF14, SMTN, HAUS6, ARHGAP31, BAG3, PFKL, GTF2F1, SRGAP2, LATS2, PIK3C2A, ARHGAP29, FRMD4A, NBEAL2, TJP2, AMOTL1, MTCL1, NUP98, THRAP3, PXN, SART1, PPFIBP1, MYO9A, OGFR, TBC1D1, PCM1, OSBPL1A, MTMR12, PURB, HNRNPUL2, KDR, EIF4EBP1, DENND4C, RALGAPA2, RANBP2, MYO18A, ARHGEF7, LUC7L2, PRRC2C, NAP1L4, RPP25, PRKAA1, NHSL2, CDK12, MYO9B, SMARCA4, ACIN1, TGFBR2, SMARCAD1, PGRMC1, SYNPO, SYMPK, SAFB2, SPTBN1, BOD1L1, NKTR, FOXC2, RBM15B, PAK1, CDS2, DIDO1, CDC20, SNTB2, MEX3D, EPB41L3, LIMA1, RASIP1, WAC, RMDN3, PPP2R5E, SLC39A7, ANP32A, RPS20, CTNND1, PI4KA, SHANK3, RAB11FIP5, LMNB2, MATR3, MTDH, PATL1, CNOT12, CAST, HMGN1, MACF1, ZC3H11A, DAPK3, AHNAK2

Column: mbc-32-1724-s003.xlsx-SuppTable4_pproteomics-sig_60m-Gene_names
Caption: Click here for additional data file
Genes (232): ROBO1, ARHGEF28, CTNND1, TRIM28, LUZP1, UBAP2L, AP1AR, MED1, XRN2, SAP30BP, PML, SRPK2, DOCK6, CEP170, EPB41L3, PPIG, PRRC2C, TNIK, ZZZ3, MAP3K3, IRF2BP2, SH3RF3, RPS2, CNOT12, HNRNPA2B1, AHNAK2, LARP7, SMG9, STX7, DOCK4, YOD1, IFI16, DCHS1, RBM10, PXN, DPYSL2, SPTAN1, RBMX2, RRBP1, FRMD4B, WNK1, CCNL1, HDGFL2, CEP164, RBM5, DCUN1D4, MAP4K4, NF2, EIF4B, GIT1, GBF1, TRIOBP, PAK4, CDK16, SCRIB, MAP1A, EIF4A3, ANLN, TRIP12, CLK2, NAB2, RASIP1, ZFC3H1, MIB2, BMPR2, PPFIA1, TANC1, PHACTR2, DNMT1, MYCBP2, OTUD4, WDR33, STARD13, NOLC1, NPM1, SIRT6, NHSL2, LBR, FKBP15, RPS6KB1, PACS1, RRP36, SRSF2, BUD13, WWTR1, ZNF609, TOM1, MYO9B, DYNC1I2, EPB41L1, CNTROB, CCT6A, INTS12, C5orf24, PDS5B, SAP130, RANBP2, NUCLEOLIN, KLC2, SPAST, JMJD1C, TNS1, SH3GL1, GMIP, ARHGEF7, SPEN, PTPN1, HP1BP3, NDRG1, CAD, MTDH, NSMCE3, AHNAK, PPP1R13L, CUL4B, KMT2A, BAZ2A, RAB11FIP5, USP24, EIF4ENIF1, WDFY3, PBDC1, LIMCH1, MAP1B, SAFB2, ZNF521, FLNA, SRRM2, WDR43, LMNB2, ETV6, CDK9, PRRC2A, MAP7D1, THSD1, MTFR1, SGTA, SYMPK, UCKL1, MLIP, WIZ, SH3BP4, PYGO2, CLCC1, PDXDC1, GABPA, ZSWIM8, NOC2L, TMEM109, POLQ, PPP1R18, FAM117A, PRP4K, ABI1, BCLAF1, HPS4, LMNA, MAST4, SRSF9, SPAG9, NHSL3, NCBP1, ZRANB2, CBX3, SAFB, SRRM1, FNBP1, MTCL1, DNM1L, ZNF362, OSBPL1A, THRAP3, RAB3IP, ATXN2, LIG3, MARCKS, TMPO, PIEZO1, METTL14, ARRB1, TCOF1, HNRNPC, TBC1D5, RPS3A, ARHGEF10, ZDHHC8, ARHGAP24, ADD3, TOP2A, NIBAN2, PPP2R3A, RIT1, BABAM1, EIF4G1, LRRFIP2, KIF13B, ATXN2L, FLNB, SETDB1, IWS1, SHE, SVIL, EPN2, DOT1L, DPYSL3, COBLL1, FTH1, ACIN1, CLASRP, EIF4EBP1, STK11IP, DIDO1, NUCKS1, SMARCA4, AHCTF1, NAA10, PALLD, AKAP13, CWC22, PRPF38B, PRICKLE1, XRCC6, SHROOM2, PSMD2, BAG3, NCOR2, FCHO2, MAP4, TRIM33, CAP1, AAK1, RBL1
